Paper: PMC8446439
Source: Rummagene, which extracts columns of genes from supplementary tables. Genes are given as human symbols even where the study used another organism, and not in the table's order.

Column: Table1.docx-1-Gene
Caption: Click here for additional data file
Genes (16): COL2A1, COL1A2, CCN1, MMP13, SOX9, VEGFA, YWHAZ, COL10A1, NR4A1, COL1A1, MMP3, ADAMTS1, ACAN, MMP1, B2M, PTGS2

Column: DataSheet2.xlsx-Exp_I_Clusters-Cluster_1_genes
Caption: Click here for additional data file
Genes (75): MT1E, PCDH9, H1-2, UNK, H2BC21, LIF, TLNRD1, IHH, MED28, SHISA2, TACSTD2, DYRK1B, OBSCN, ACAP3, DAGLA, CCNL2, PTGR3, DMWD, ZNF414, PRMT6, TSPYL4, ZNF697, HS6ST1, RNF207, JRK, FUT4, ZNF783, PLCG1, SLC30A1, NEIL1, ZNF696, FOXL1, C6orf47, DUSP4, MT1G, INPP5E, PPP1R3D, TIGD2, UPK3BL2, H1-10, FRAT1, LRRC37A3, INPPL1, SAMD1, ENC1, RUNDC1, CCN4, H2BC5, C2orf68, EXOSC6, SLC6A9, KLHL9, RIOX1, AP5S1, H1-0, GOLGA8A, CHST12, IRF2BPL, HOXD9, WDFY2, CMTM4, SCAMP4, ZXDA, ASB1, OSBPL7, PLPP6, PPAN, ZNF517, SERPINE2, KCTD7, PIGM, HIF1AN, LRRC14, ZNF844, CYB561D1

Column: DataSheet2.xlsx-Exp_I_Clusters-Cluster_2_genes
Caption: Click here for additional data file
Genes (22): PLA2G4A, PLIN2, RLF, SMIM3, LIMCH1, CNPY2, NAMPT, SPART, RAB33A, SORBS1, PFKFB3, HAPLN1, MCUB, PELO, ATP6V1G1, TUBB, PIGA, ATL1, TUBB2B, ING2, ID2, GMNN
